Paper: PMC6447890
Source: Rummagene, which extracts columns of genes from supplementary tables. Genes are given as human symbols even where the study used another organism, and not in the table's order.

Column: etm-17-05-3977.nxml--miR_gene_symbol
Caption: potential target genes were identified in the present analysis and they are listed in **Table III**  Target gene prediction of miRs by TargetScanhsa-miR-29a-3pCOL1A1TET3TET1TET2ATAD2BHRKTRIB2SUV420H2COL1A2NFIAEIF4E2TIMM8BTDGIFI30COL11A1C7orf73LYSMD1COL5A3SMIM17IREB2YPEL2NASPSPARCZKSCAN4SLC30A3PMP22SYPL2SMTNL2DTWD2TMEM236ZBTB34GPR37ENHOICOSHIF3AADAMTS17SFTA3REV3LCOL5A2COL4A4COL21A1COL9A1CCSAPARRDC3FBN1CDC42PGAP2TSPAN14SESTD1LOXL2TMEM183ATPM1HAPLN3MLIPGSTA4MEX3BZNF282COL19A1YBX3ISG20L2TRAF4SH3BP5LPTENRNF39KDELC1KIAA1024ELOVL4RAET1LPXDNGRIP1FEM1BWDFY1TBC1D7AGPAT4KCTD5ADAMTS10FAM167Ahsa-miR-15b-3pPGRPRB1OR2J3PRB2PRB3NPY2RC1QL3CYP7A1DYNLT1GLRX5SPRR1BC5orf30TUBB6NSMCE4ACOQ4RP11-422N16.3CSTATAS2R1COA5OR4C13HDDC2C12orf60C6ORF50PARPBPCOMMD10hsa-miR-576-5pHNRNPUHIST1H2AGC4orf22C8orf22CCDC148CCDC39AC069547.1LIPT1MS4A12RPL31ENY2GJE1RBAK-RBAKDNhsa-miR-500a-3pPRXRP11-455G16.1PRAMEF2TSSK2SLC2A14NKX2-3DHRS4C3orf55RP11-934B9.3DHRS4L2BX088651.1NRG4NEIL1SMIM5TVP23BRP2C17orf58PPP4R1KLHL34CAMK4CLIC4CDK6IL2RABTF3L4PRAMEF14HPCAL4ZNF98SOCS2PRAMEF13XIRP2ZNF711PLSCR5SLC2A3AC006372.1AP3B2MRPL43NGDNMRFAP1L1CCDC6CDH19PMAIP1ZNF224ANKRD10AKR1CL1ADI1ING1NIPAL3KCNJ1GPM6ANXT2ANO2RP11-366L20.2MEOX2CCNI2hsa-miR-155-5pZNF385DTMPRSS11BNLVAV3ACTA1ARID2H3F3AETS1ZNF652VMA21ACTL7ATM6SF1CEBPBFOSWWC1TAOK1
Genes (173): IREB2, ETS1, TVP23B, FBN1, HIF3A, PXDN, IL2RA, C1QL3, NGDN, VAV3, ANKRD10, SYPL2, CFAP299, NSMCE4A, SPARC, CAMK4, ZKSCAN4, NEIL1, HAPLN3, VMA21, ZNF385D, YBX3, COA5, YPEL2, ZBTB34, CCDC6, SLC2A3, ELOVL4, PTEN, IFI30, RAET1L, BTF3L4, C17orf58, LYSMD1, KMT5C, DYNLT1, H3-3A, AP3B2, GPM6A, ACTL7A, HRK, CDK6, REV3L, C12orf60, TMEM183A, NASP, ARRDC3, AGPAT4, ZNF224, COL11A1, PMP22, SESTD1, SH3BP5L, TPM1, ADAMTS10, ARID2, PRAMEF14, CDH19, OR4C13, COL9A1, SMTNL2, COL5A3, STMP1, FEM1B, MACIR, PPDPFL, TM6SF1, GSTA4, COL19A1, TAS2R1, RP2, NKX2-3, NFIA, TET2, XIRP2, CSTA, PMAIP1, CEBPB, DHRS4L2, ING1, TMEM236, LIPT1, MS4A12, FOS, PGR, DHRS4, TSSK2, KCNJ1, PGAP2, SMIM17, ACTA1, TDG, PRX, CYP7A1, ADI1, HDDC2, PARPBP, CLIC4, GLRX5, RBAK-RBAKDN, PRB1, KLHL34, SMIM5, TRAF4, COL1A1, TRIB2, EIF4E2, TIMM8B, MEOX2, KCTD5, ZNF282, RNF39, ISG20L2, ANO2, COL5A2, ADAMTS17, ZNF652, COQ4, WWC1, NPY2R, PRAMEF13, COL1A2, HNRNPU, TUBB6, AKR1C8, ZNF98, COL21A1, SLC30A3, TBC1D7, CDC42, ENHO, PLSCR5, ICOS, SOCS2, TAOK1, COMMD10, CCSAP, PRB2, POGLUT2, SLC2A14, MLIP, GRIP1, TET1, COL4A4, PPP4R1, CCDC39, GPR37, SPRR1B, NXT2, MRFAP1L1, PRAMEF2, TET3, NRG4, WDFY1, NIPAL3, ENY2, CCNI2, RPL31, H2AC11, MEX3B, FAM167A, MINAR1, CCDC148, OR2J3, ZNF711, PRB3, LOXL2, DTWD2, ATAD2B, TSPAN14, GJE1, MRPL43, HPCAL4
